Paper: PMC11425211 (part 2 of 2)
Gene lists read by software from the paper's tables and supplementary files (Rummagene). Names were converted to human gene symbols, whatever the organism studied; row order is not kept.

Column: ADVS-11-2400063-s005.xlsx-E_K_2-Supplementary_Table_1_List_of_automatically_identified_marker_genes_per_cluster_in_the_spatial_transcriptomics_dataset_FindAllMarkers_p_0_05_log2FC_0
Genes (893): A2ML1 AADACL2 ABCA12 ABCG1 ABCG4 ABHD12 ABHD17B ABHD17C ABHD5 ABLIM1 ABO ABTB3 ACER1 ACP7 ACTR3 ADAM9 ADGRG1 ADGRL2 ADIPOR1 ADIPOR2 AFDN AHNAK2 AKTIP ALDH3A2 ALDH3B2 ALOX12B ALOXE3 ALS2CL AMPD3 ANKRD13A ANKRD13C ANKRD22 ANKRD35 ANO8 ANO9 ANXA8 ANXA8L1 ANXA9 APPL2 AQP5 ARAP2 ARG1 ARG2 ARHGAP27 ARHGAP32 ARHGEF10L ARHGEF18 ARHGEF4 ARID5B ARK2N ARL5A ARPC1A ARPC5L ARRDC4 ASPRV1 ATG13 ATG16L1 ATG2A ATG9B ATOSA ATP10B ATP11B ATP13A4 ATP6V0A1 ATP6V0C ATP6V1B2 ATP6V1C2 ATP6V1D AVPI1 AZGP1 B4GALNT3 BAG3 BCAS2 BDH1 BICD2 BICDL2 BMAL2 BMP7 BNIP3 BNIP3L BNIPL BPIFC BSPRY BTBD16 C15orf62 C1orf116 C1orf210 C5AR2 C5orf46 C6orf132 C6orf15 C9orf85 CALCOCO1 CALML3 CALML5 CAMK1D CAMSAP3 CAPN15 CARD14 CARHSP1 CARS1 CAST CASZ1 CAT CCDC120 CCDC6 CCDC85C CCDC9B CCSER2 CD24 CD2AP CD36 CDA CDC34 CDK7 CDKN1A CDS1 CDSN CDV3 CEBPA CEBPB CEBPG CELSR2 CEMIP CENPT CERS3 CERS4 CGN CGNL1 CHIC2 CHMP2B CHMP4C CHP1 CHRNA3 CHRNA9 CITED2 CITED4 CLCN3 CLDN1 CLDN17 CLDN4 CLDND1 CLIC3 CLIP1 CLN8 CLPX CLTB CMIP CMTM6 CNFN CNNM4 CNST CORO2A COXFA4L2 CPA4 CPEB4 CRCT1 CREG1 CRNN CRYBG1 CSK CSNK1A1 CSNK1E CSNK2B CST6 CSTA CSTB CTNNBIP1 CTSA CTSV CTTN CTTNBP2NL CWH43 CYB561D1 CYP26B1 CYP4F22 CYSRT1 DAAM1 DAPP1 DBNL DCUN1D3 DDA1 DDIT4 DDX3X DDX52 DEDD2 DEFB1 DEFB4A DEFB4B DEGS2 DENND2C DENND2D DESI1 DGAT2 DHCR7 DHRS9 DHX32 DLX3 DMKN DNAJA4 DNAJB6 DNAJC5 DNASE1L2 DOCK9 DSC1 DSC2 DSG1 DSP DUOX1 DUOXA1 DUSP1 DUSP14 DUSP5 DYNLL1 EAF1 ECM1 EEIG1 EGR3 EHF EIF1 EIF4H EIF5 EIF6 ELF5 ELL2 ELMOD1 ELOVL1 ELOVL4 ELOVL7 ENDOU EPB41 EPHA1 EPHA2 EPHB3 EPHX3 EPN3 EPS8L1 EPS8L2 ERBB3 EREG ERRFI1 ESRP1 ESYT3 ETFRF1 EXPH5 FABP5 FABP9 FAIM2 FAM135A FAM162A FAM178B FAM219B FAM25A FAM25C FAM32A FAM3D FAM43A FAM89A FBXL20 FBXO10 FBXO32 FBXO45 FCHO1 FCHO2 FCHSD1 FEM1B FETUB FGF22 FHDC1 FHIP1A FLG FLG2 FLVCR2 FMO2 FOSL2 FOXO3 FRMD6 FRMD8 FRMPD1 FURIN FUT3 GABARAPL2 GADD45A GALNT1 GALNT7 GAS7 GBA1 GBA2 GCOM1 GDA GDE1 GDPD3 GFOD2 GGH GGT6 GJA1 GJB2 GJB6 GLRX GLTP GLUL GM2A GNA15 GNAI3 GP1BB GP6 GPAT3 GPATCH2 GPR15LG GPSM1 GPX2 GPX3 GRAMD1C GRAMD2B GRB7 GRHL1 GRHL3 GSDMA GSE1 GSTT2B GTF2F2 GTF2IRD1 GTPBP2 H1-0 H2AC6 H2AJ H2BC21 H2BC5 H3-3A HAL HARS1 HBP1 HCAR2 HEBP2 HECA HECTD1 HEPHL1 HIGD1A HILPDA HIP1R HK1 HK2 HMGA1 HMGCR HMOX1 HMOX2 HOMER2 HOOK1 HOPX HPGD HPSE HRNR HS3ST6 HSBP1L1 HSDL2 HSP90AA1 HSPA2 HSPB8 HTR3A IDE IDS IER3 IER5 IFFO2 IFITM10 IFRD1 IL18 IL1B IL1RN IL20RB IL22RA1 IL36G IL36RN IL37 IL38 IP6K2 IPPK ITPKC ITPRID2 ITSN2 IVL JMJD7 JMY JUNB JUP KAT2B KCNK1 KCNK6 KCTD11 KCTD4 KDM3A KIAA0232 KIAA0513 KIF1B KIF5B KIFC3 KLF3 KLF4 KLHL18 KLHL21 KLK10 KLK11 KLK12 KLK13 KLK5 KLK7 KLK8 KLK9 KPLCE KPRP KRT1 KRT10 KRT16 KRT17 KRT2 KRT23 KRT25 KRT27 KRT3 KRT37 KRT6A KRT6B KRT76 KRT78 KRT80 KRT9 KRTDAP LAD1 LCE1A LCE1B LCE1C LCE1D LCE1E LCE1F LCE2A LCE2B LCE2C LCE2D LCE3A LCE3C LCE3D LCE3E LCE4A LCE6A LCN2 LGALSL LIPM LITAF LMO7 LNX1 LOC107983987 LPIN3 LRATD2 LRP10 LRRC20 LY6G6C LYPD2 LYPD3 LYPD5 LYPLA1 LYRM1 MAB21L4 MACO1 MAFB MAFF MAL2 MALL MAP1LC3A MAP1LC3B MAP2 MAP2K3 MAP3K8 MAP3K9 MAP7 MAP7D1 MAPK13 MAPK3 MAPK6 MAPK7 MAPKAPK3 MAST4 MBD1 MBOAT2 MCU MCUR1 ME1 MED8 MEGF9 METRNL METTL9 MFSD6 MICALL1 MINPP1 MMADHC MOSPD1 MPP7 MPZL2 MPZL3 MREG MTMR3 MUC15 MVK MXD1 MXI1 MYL12B MYO1B MYO1E MYO5B MYO6 MYZAP N4BP1 NAA20 NAMPT NCCRP1 NCOA2 NDEL1 NEBL NECTIN4 NFKBIA NFKBIZ NIPAL2 NIPAL4 NKPD1 NLRX1 NPAS2 NPC1 NPR2 NQO1 NR1D1 NRBF2 NT5C3A NUAK2 OASL OCLN OSBPL1A OSBPL2 OSER1 OTUB2 OVOL1 P4HB PABPC1 PANK3 PAQR7 PARD3 PCDH1 PCF11 PCSK6 PDCD6IP PDLIM2 PDZD2 PDZK1IP1 PELI1 PERP PFKFB2 PFKFB3 PGLYRP4 PHACTR4 PHAF1 PHETA1 PHLDB3 PI3 PICALM PIGN PIM1 PIP5K1A PKP1 PKP3 PLA2G2F PLA2G4B PLA2G4D PLA2G4E PLA2R1 PLB1 PLBD1 PLCD3 PLCXD1 PLEKHM1 PLK3 PLPP1 PLXDC2 PLXNA2 PMM1 PNLIPRP3 PNP PNPLA1 PNPLA2 POF1B PPARD PPDPF PPIF PPL PPP1R13B PPP1R13L PPP1R15A PPP1R15B PPP2CA PPP2R2D PPT2 PRDM1 PRDX6 PRELID1 PRELID3B PRKCH PROM2 PRR9 PRSS22 PRSS27 PRSS3 PRSS8 PSORS1C2 PTGER3 PTK6 PTPN3 PYDC1 QPCT QSOX1 RAB10 RAB11A RAB1A RAB25 RAB27B RAB5A RAB5IF RAB7A RAB9A RABGEF1 RAET1E RALGAPA2 RANBP10 RANBP9 RAPGEF4 RAPGEFL1 RASAL1 RASSF5 RB1CC1 RBBP6 RBM47 RDH12 RDH13 RECQL5 RELCH RGS20 RHBG RHCG RIMS3 RLIG1 RMND5A RNASE7 RND3 RNF11 RNF222 RNF223 RNF227 RNF39 RORA RPS6KB2 RPTN S100A12 S100A3 S100A7 S100A8 S100A9 S100P SACK1G SASH1 SBDS SBSN SCEL SCNN1A SCNN1D SDCBP2 SDR16C5 SDR42E1 SDR9C7 SEMA3C SEMA4D SEMA7A SEPTIN8 SERINC2 SERINC3 SERPINA12 SERPINB11 SERPINB13 SERPINB2 SERPINB3 SERPINB5 SERPINB7 SERPINB8 SERTAD1 SETD7 SFN SFT2D2 SGPL1 SH3BP5L SH3GL1 SH3GL3 SH3GLB2 SHB SHROOM3 SIAH2 SLC15A1 SLC19A2 SLC26A9 SLC28A3 SLC30A1 SLC31A2 SLC35F5 SLC37A2 SLC38A3 SLC39A2 SLC49A4 SLC5A1 SLC5A10 SLC61A1 SLC6A14 SLC71A2 SLCO4A1 SLPI SLTM SLURP1 SLURP2 SMIM5 SMOX SMPD3 SNAP29 SNX21 SNX9 SORT1 SOWAHC SPAG17 SPHK1 SPINK13 SPINK5 SPINK6 SPINK7 SPINK9 SPINT1 SPIRE1 SPNS2 SPRR1A SPRR1B SPRR2A SPRR2B SPRR2D SPRR2E SPRR2F SPRR2G SPRR3 SPRR4 SPRR5 SPSB3 SPTLC1 SPTLC2 SPTLC3 SPTSSB SREK1IP1 SRPK1 SRXN1 STAM STARD5 STK10 STK17A STK24 STK4 STK40 STRN STS STXBP6 SULT2B1 TACSTD2 TANK TAOK1 TBC1D14 TBC1D2 TBC1D23 TDP2 TEAD3 TENT5B TEX2 TEX264 TGFA TGM1 TGM3 TGM5 TGM7 THEM5 TIAM1 TIPE3 TJP1 TJP2 TLE3 TLX1 TM7SF2 TMC5 TMEM154 TMEM184A TMEM185A TMEM40 TMEM45A TMEM45B TMEM54 TMEM74B TMEM79 TMEM86A TMPRSS11B TMPRSS11D TMPRSS13 TNIP1 TOB1 TOLLIP TOM1 TOP1 TOX4 TP53INP2 TPM4 TPRG1 TREX2 TRIM25 TRIM29 TRIM62 TRIM7 TRIP10 TRIP12 TRMO TRPV3 TST TSTD1 TTC22 TTC39B TTC9 TUBA1C TUBB2A TUFT1 TUT7 TXNRD1 UACA UBALD2 UBAP1 UBE2D3 UBE2F UBE2G1 UBE2H UBE2R2 UBL3 UBR4 UCHL3 UFC1 UGCG ULK1 ULK3 UNC93A USP2 USP32 USP38 VASN VAT1 VMP1 VPS13A VPS37B VSIG10 VSIG10L VSIG8 WASL WBP1L WDR26 WDR45 WDR53 WFDC12 WFDC5 WIPI1 WIPI2 WWTR1 XG XKRX YOD1 YPEL3 YPEL5 ZBTB7A ZCCHC9 ZDHHC13 ZDHHC9 ZFAND2A ZFAND6 ZFP36 ZNF431 ZNF655 ZNF681 ZNF706 ZNF710 ZNF750 ZNF770 ZRANB1 ZSWIM4

Column: ADVS-11-2400063-s005.xlsx-F1-Supplementary_Table_1_List_of_automatically_identified_marker_genes_per_cluster_in_the_spatial_transcriptomics_dataset_FindAllMarkers_p_0_05_log2FC_0
Genes (179): ACKR1 ACTB ADAM15 ADAM33 ADAMTS10 AEBP1 AHR ARHGAP45 ARHGDIA ARL6IP4 BGN C12orf57 C1R C1S CCER2 CCL21 CD81 CENPB CILP COL12A1 COL14A1 COL18A1 COL1A1 COL1A2 COL3A1 COL6A1 COL6A2 COL7A1 COMP CORO1A CORO1B CPE CRIP1 CRIP2 CRLF1 CST3 CTSG CTSK CYBA DCN DIO2 DKK3 DPYSL2 ECE1 EDF1 EEF1A1 ELN ELOB EMILIN1 ENG FAM20C FAU FBLN1 FBLN2 FLNA FMOD FSTL1 GNG11 GPX4 GRN GSTP1 GUK1 H1-10 HLA-A HLA-DRB1 HLA-DRB5 HTRA3 ID3 IFITM3 IGFBP2 IGFBP4 IGFBP5 IGFBP7 ITM2B KIAA0930 KRT13 KRT14 KRT16 KRT5 LAMA2 LAMB2 LAMC3 LAMTOR4 LGALS1 LGALS7 LGALS7B LMNA LRP1 LSM7 LTBP3 LTBP4 LUM LY6D MAN1A1 MASP1 MFAP4 MGP MIF MMP2 MRGPRF MYL6 MZT2B NAA38 NBL1 NDUFA13 NFATC4 NME3 NOP53 NPDC1 OAZ1 PAXX PCSK1N PDGFRA PLAC9 PLEC PLPP3 PRRX1 PRRX2 PTMA PTMS RAB34 RABAC1 RHOC RHOT2 ROMO1 RPL10 RPL13 RPL15 RPL17 RPL18 RPL18A RPL23 RPL27 RPL3 RPL31 RPL35 RPL36 RPL8 RPLP1 RPLP2 RPS10 RPS11 RPS15 RPS19 RPS2 RPS20 RPS21 RPS28 RPS3 RPS5 RPS9 RPSA S100A10 S100A2 S100A6 SELENOM SERF2 SFRP2 SOD3 SPARC SPARCL1 STAB1 TAGLN2 TFF3 THBS2 THY1 TMEM259 TNC TNN TNXB TP53I11 TPPP3 TPSB2 TSPO TYMP UBL5 VIM VPS28 ZFTRAF1

Column: ADVS-11-2400063-s005.xlsx-F2-Supplementary_Table_1_List_of_automatically_identified_marker_genes_per_cluster_in_the_spatial_transcriptomics_dataset_FindAllMarkers_p_0_05_log2FC_0
Genes (702): A1BG A2M A4GALT ABR ABTB1 ACE ACKR1 ACTA2 ACTB ACTG1 ACTG2 ACTN1 ACTN4 ADAM15 ADAM33 ADAMTS10 ADCY3 ADCY4 ADCY6 ADD1 ADGRA2 ADGRE5 ADGRL4 ADIRF AEBP1 AGPAT2 AHR AIP AKAP8L ANAPC11 ANGPTL1 ANGPTL2 ANTXR1 ANXA6 AOC3 APOD APP APRT AQP1 ARF5 ARFGAP1 ARHGAP1 ARHGDIA ARHGEF15 ARHGEF17 ARHGEF2 ARHGEF7 ARID5A ARL2 ARL6IP4 ARL6IP5 ARPC1B ATN1 ATP2A3 ATP2B4 ATP6V0B AXL B2M BACC1 BAD BCAM BCAR1 BCL7C BGN BLOC1S1 BMPR2 BRI3 BSG BST2 C11orf96 C12orf57 C19orf53 C1QA C1QTNF1 C1R C1S C1orf122 C3 CABIN1 CACNA1H CALD1 CALHM2 CALM2 CAMK1 CAPN1 CAPZB CARD19 CASKIN2 CAV1 CAVIN1 CAVIN2 CAVIN3 CBX6 CCDC107 CCDC3 CCDC80 CCDC85B CCL14 CCL21 CCN2 CCND3 CCS CD14 CD151 CD248 CD320 CD34 CD59 CD63 CD74 CD81 CD93 CD99 CDC42EP5 CDH5 CENPB CES1 CFD CFH CFL1 CHD3 CHRD CIB1 CILP CIRBP CISD3 CLCN7 CLDN5 CLEC14A CLEC3B CLIC1 CLIC4 CLU CNN1 CNN3 CNPY3 COL12A1 COL14A1 COL16A1 COL18A1 COL1A1 COL1A2 COL3A1 COL4A1 COL4A2 COL6A1 COL6A2 COLGALT1 COMP CORO1B COX4I2 CPE CRIM1 CRIP1 CRIP2 CRLF1 CRTAP CSF1R CSPG4 CSRP1 CST3 CTDSP1 CTSF CTSG CX3CL1 CXCL12 CYB5R3 CYBA CYBRD1 DAAM2 DACT3 DAP DAPK3 DBN1 DBNDD2 DCN DDAH2 DENND2B DEPP1 DHX30 DIO2 DIPK1B DIPK2B DKK3 DNM2 DPM3 DPP7 DPT DPYSL2 DPYSL3 DSTN ECE1 ECRG4 ECSCR EDF1 EFEMP1 EFHD1 EGFL7 EGFL8 EGLN2 EHBP1L1 EHD2 EID1 EIF3G ELN ELOB EMCN EMILIN1 EMP3 ENG EPAS1 EPHB4 EPHX1 EPS8 ESAM ESYT1 EVA1B F10 FADS3 FAM20C FAM50A FAM89B FAU FBLN1 FBLN2 FBN1 FBXW5 FCGRT FGD5 FGFR1 FGL2 FILIP1L FIS1 FLII FLNA FLOT1 FLOT2 FMOD FN1 FRZB FSTL1 FSTL3 FTL FXYD1 FXYD5 GANAB GAS6 GGT5 GIMAP6 GIMAP7 GJA4 GLIPR2 GNAI2 GNB2 GNG11 GPC3 GPRC5C GPX3 GPX4 GRINA GSDMD GSN GUK1 H1-10 HCFC1R1 HDAC7 HES4 HLA-A HLA-B HLA-C HLA-DPB1 HLA-DRB1 HLA-DRB5 HLA-E HM13 HMCN2 HMG20B HSF1 HSPG2 HTRA1 HTRA3 HYAL2 HYI ICAM2 ID1 ID3 ID4 IFI27 IFITM1 IFITM2 IFITM3 IGFBP3 IGFBP4 IGFBP5 IGFBP6 IGFBP7 IL6ST ILK INAFM1 INF2 INMT INO80E INTS1 INTS11 ISLR ISYNA1 ITGA3 ITGA5 ITGA7 ITGA8 ITGB1 ITGB4 ITGB5 ITM2B ITM2C ITPK1 JAG1 JAG2 JAM2 KANK2 KANK3 KCTD12 KIAA0930 KLC1 KLF2 KLF9 KRTCAP2 LAMA4 LAMA5 LAMB2 LAMC1 LAMC3 LAMTOR4 LBH LEPR LGALS1 LGI4 LHFPL6 LIMS2 LMF2 LMNA LMO2 LMOD1 LPP LRP1 LRPAP1 LRRC32 LSM7 LTBP1 LTBP3 LTBP4 LTC4S LUM LY6E LYL1 LZTR1 MAF1 MAGED2 MAMDC2 MAN1A1 MAP1B MAP3K11 MARVELD1 MAZ MCAM MCRIP1 MED15 MFAP4 MFGE8 MGAT1 MGMT MGP MICAL1 MIF MMP2 MMRN2 MOB2 MPG MPRIP MPZ MRC2 MRGPRF MRPL54 MRPL55 MRPS34 MSRB3 MUSTN1 MVP MXRA7 MXRA8 MYADM MYDGF MYH11 MYH9 MYL6 MYL9 MYLK MYO1C MYO9B MZT2B NAA10 NBL1 NCOR2 NDUFA11 NDUFAF3 NDUFB7 NECTIN2 NELFB NENF NES NFATC4 NFIB NHERF2 NICOL1 NME3 NME4 NOP53 NOTCH3 NPDC1 NR1H2 NR2F2 NRGN NTN4 NTRK2 NUCB1 NUDC NUMA1 OAF OAZ1 OLFML2A OLFML2B OLFML3 OS9 OSBPL5 PACSIN2 PAXX PBXIP1 PCBP4 PCOLCE PDE2A PDGFRB PDLIM7 PEAR1 PECAM1 PFKL PFN1 PGF PGGHG PGLS PHF1 PHLDA3 PHLDB1 PHPT1 PI16 PIEZO1 PIGQ PIGT PIN1 PIP5K1C PKD1 PKDCC PLAC9 PLD3 PLEC PLEKHO1 PLN PLOD3 PLPP1 PLPP3 PLS3 PLSCR4 PLVAP PLXDC1 PLXNB2 PLXND1 PMEPA1 PMP22 PNKD PODN PODXL POLD4 POLRMT PPIB PPM1F PPP1R12A PPP1R12B PPP1R12C PPP1R14A PRELP PRMT1 PRPF8 PRRX1 PRRX2 PSAP PSMB9 PTK2 PTMS PTOV1 PTPRB PTPRM PTTG1IP PYGB RAB34 RABAC1 RABL6 RALY RAMP1 RAMP2 RAMP3 RAPGEF3 RARRES2 RASGRP2 RASL12 RBPMS RCAN2 RERGL REX1BD RGS5 RHOC RIPOR1 RNASE1 RNASEH2C RNH1 ROCK1 ROMO1 RPL10 RPL13 RPL15 RPL18 RPL18A RPL28 RPL35 RPL36 RPL8 RPS10 RPS11 RPS14 RPS15 RPS21 RPS27 RPS28 RPS3 RPS5 RPS9 RPSA RRAD RRAS RRBP1 RUSC2 RXRB S100A4 S100A6 SCAND1 SCAP SDC2 SDCBP SDF4 SELENOF SELENOH SELENOM SELENOP SELENOW SEMA3B SEMA3G SEPTIN7 SEPTIN9 SERF2 SERPINB6 SERPINF1 SERPING1 SERPINH1 SFRP2 SH3BGRL SH3BGRL3 SHANK3 SHISA5 SIVA1 SLC25A6 SLC29A1 SLC2A4RG SLC38A10 SLC40A1 SLC75A1 SLC7A2 SLIT3 SMARCD3 SMTN SNCG SNF8 SNRNP70 SNX17 SOD3 SORBS2 SORBS3 SOX18 SPARC SPARCL1 SPEG SPHK1 SPON2 SPSB3 SPTAN1 SPTBN1 SRGN SSBP4 SSNA1 SSR4 ST6GALNAC6 STAB1 STING1 STOM SULF1 SUN2 SUSD2 SYDE1 SYNGR2 SYNPO TACC1 TAGLN TAGLN2 TAMALIN TBX2 TCF4 TCIRG1 TFF3 TGFB1 TGFB1I1 TGFBI TGFBR2 TGM2 THBS1 THBS2 THBS3 THY1 TIMP1 TIMP2 TIMP3 TINAGL1 TJP1 TLE5 TLN1 TM4SF1 TMEM109 TMEM119 TMEM176A TMEM176B TMEM179B TMEM256 TMEM47 TMSB10 TMSB4X TNC TNFRSF14 TNFRSF1A TNFSF12 TNS1 TNS2 TNXB TP53I13 TPD52L2 TPSAB1 TPSB2 TRIM28 TRIM47 TRIOBP TRPC4AP TRPV2 TSC22D1 TSC22D3 TSPAN11 TSPAN4 TSPAN9 TUBA1B TUBB6 TWSG1 TXNIP TYMP UBL5 UBTF UBXN1 UNC93B1 USF2 UTRN VAMP5 VCL VEGFB VGLL4 VIM VKORC1 VPS28 VPS51 VSIR VWA1 VWF WASHC1 WDR1 WDR83OS WFS1 WTIP ZCCHC24 ZNHIT1 ZYX

Column: ADVS-11-2400063-s005.xlsx-M1-Supplementary_Table_1_List_of_automatically_identified_marker_genes_per_cluster_in_the_spatial_transcriptomics_dataset_FindAllMarkers_p_0_05_log2FC_0
Genes (278): A2M ACHE ACO2 ACTA1 ACTC1 ACTN2 ACYP2 ADPRHL1 ADSS1 AK1 AKR1B1 ALDOA ANK1 ANKRD9 ANXA6 APOBEC2 APOC1 ASB2 ASB5 ATP1A2 ATP2A1 ATP2A2 ATP5F1D ATP5MC2 ATP5MC3 ATP5ME BIN1 BRI3 CA3 CACNA1S CACNB1 CALML6 CAPN3 CASQ1 CASQ2 CCN2 CD63 CDK16 CFD CFL2 CHCHD10 CKM CKMT2 CMYA5 COQ8A CORO6 COX17 COX4I1 COX5A COX5B COX6A2 COX6B1 COX7A1 COX7C COX8A COXFA4 CRAT CRYAB CSRP3 CYSTM1 DBNDD2 DCAF6 DDIT4L DES DLK1 DMPK DPT ECH1 EEF1A2 EEF1D EEF1G EIF1 ENO3 FABP3 FBP2 FEM1A FHL1 FHL3 FITM1 FLNC FNDC5 FTH1 FTL FUNDC2 FXYD1 G0S2 GAMT GAPDH GMPR GNAS GOT1 GPD1 GPX4 GSN GYG1 HCFC1R1 HHATL HIGD2A HRC HSPB2 HSPB6 HSPB7 HSPB8 IDH2 IL32 ITGA7 JSRP1 KLHL40 KLHL41 LDB3 LGALS1 LMOD2 MAP3K7CL MB MDH1 MDH2 MEF2C MGST3 MRLN MRPL33 MRPL41 MSRB2 MT-ATP6 MT-CO1 MT-CO2 MT-CO3 MT-CYB MT-ND1 MT-ND2 MT-ND3 MT-ND4 MT-ND5 MTLN MUSTN1 MYBPC1 MYBPC2 MYBPH MYH1 MYH2 MYH7 MYL1 MYL11 MYL12A MYL2 MYOM1 MYOM3 MYOT MYOZ1 NAPSA NDRG2 NDUFA13 NDUFA2 NDUFA3 NDUFB10 NDUFB11 NDUFB2 NDUFB7 NDUFB9 NDUFS2 NDUFS7 NEB NENF NES NEXN NFE2L1 NMRK2 NRAP OAZ1 OBSCN OPTN PABPC4 PADI2 PDE4DIP PDLIM3 PDLIM5 PDLIM7 PFKM PGAM2 PGM1 PHPT1 PHYH PI16 PINK1 PKIA PKM PLAC9 PPDPFL PPP1R1A PPP1R27 PPP1R3C PRADC1 PSAP PTP4A3 PYGM RAD23A RETREG1 RPL10 RPL13 RPL29 RPL32 RPL3L RPL41 RPLP1 RPS16 RPS25 RPS27 RRAD RTN2 RYR1 S100A1 S100A13 S100A4 S100A6 SCN1B SELENOW SEMA6C SERF2 SERPINF1 SERPING1 SFTPA1 SFTPB SFTPC SFTPD SGCA SH3BGR SHISA4 SLC25A11 SLC25A4 SLN SMPX SMTNL1 SMTNL2 SNRPN SNTA1 SPTB SQSTM1 SRL STAC3 SYNPO SYNPO2 TBX1 TCAP TCEA3 THBS4 TMEM38A TMEM52 TMOD1 TNNC1 TNNC2 TNNI1 TNNI2 TNNT1 TNNT3 TNXB TOMM7 TPI1 TPM1 TPM2 TPT1 TRDN TRIM54 TTN UBB UBC UGP2 UQCR10 UQCR11 UQCRB UQCRC1 UQCRFS1 UQCRQ VEGFB XIRP1 XIRP2 YBX1 YBX3 ZNF106 ZNF358

Column: ADVS-11-2400063-s005.xlsx-M2-Supplementary_Table_1_List_of_automatically_identified_marker_genes_per_cluster_in_the_spatial_transcriptomics_dataset_FindAllMarkers_p_0_05_log2FC_0
Genes (303): A2M ACAT1 ACO2 ACTA1 ACTC1 ACTN2 ACYP2 ADPRHL1 ADSS1 AGER AK1 AKR1B1 ALDOA ALPK3 ANK1 ANKRD9 APOBEC2 APOC1 APOE ASB2 ASB5 ATP1A2 ATP1B1 ATP2A1 ATP2A2 ATP5F1B ATP5F1D ATP5F1E ATP5MC1 ATP5MC2 ATP5MC3 ATP5ME ATP5MJ ATP5PF ATP5PO BIN1 C1QA C1QB CA3 CACNA1S CACNB1 CAPN3 CASQ1 CASQ2 CD52 CD63 CD74 CFD CFL2 CHCHD10 CKM CKMT2 CMYA5 COQ10A COQ8A CORO6 COX14 COX17 COX4I1 COX5A COX5B COX6A2 COX6C COX7A1 COX7B COX7C COX8A COXFA4 CRAT CRYAB CSRP3 CTSH CYB5R1 CYC1 CYCS CYSTM1 DDIT4L DES DMAC1 DPT DUSP26 ECH1 EEF1A2 ENO3 EPAS1 FABP3 FABP4 FAM240C FBXO40 FEM1A FHL1 FHL3 FITM1 FLNC FN1 FNDC5 FTH1 FTL FUNDC2 FXYD1 G0S2 GAMT GAPDH GNAS GOT1 GOT2 GPX4 GSN GTF3A GYG1 GYS1 HHATL HIGD2A HLA-B HLA-DRA HRC HSPB2 HSPB3 HSPB6 HSPB7 HSPB8 IDH2 IFI30 IL32 JSRP1 KLHL40 KLHL41 LDB3 LDHB LIMCH1 LMOD2 LYZ MACROD1 MB MDH1 MDH2 MFAP5 MGST3 MICOS13 MPC1 MRLN MRPL33 MRPL41 MT-ATP6 MT-CO1 MT-CO2 MT-CO3 MT-CYB MT-ND1 MT-ND2 MT-ND3 MT-ND4 MT-ND4L MT-ND5 MTLN MUC1 MUSTN1 MYBPC1 MYBPC2 MYF6 MYH2 MYH6 MYH7 MYH7B MYL1 MYL11 MYL12A MYL2 MYL3 MYL6B MYLK3 MYOM1 MYOM3 MYOT MYOZ1 MYOZ2 NAPSA NDRG2 NDUFA1 NDUFA3 NDUFA5 NDUFA7 NDUFA8 NDUFAB1 NDUFB1 NDUFB10 NDUFB2 NDUFB3 NDUFB7 NDUFB8 NDUFB9 NDUFS5 NDUFS7 NDUFS8 NDUFV3 NEB NFE2L1 NGRN NIPSNAP2 NMRK2 NNT NRAP OAZ1 OBSCN OGDH PACSIN3 PADI2 PDE4DIP PDLIM3 PDLIM5 PDLIM7 PFKM PGAM2 PHPT1 PKIA PLAAT3 PLN PLPP7 PPDPFL PPP1R1A PPP1R27 PPP1R3C PRADC1 PSAP PTGDS PTP4A3 PYGM RAD23A RPL3L RPS25 RRAD RTN2 RYR1 S100A1 S100A13 SCN1B SDHA SELENBP1 SELENOW SEMA6C SERPINA1 SERPINF1 SFTPA1 SFTPA2 SFTPB SFTPC SGCA SGCG SHISA4 SLC25A4 SLC2A4 SLC34A2 SLN SMPX SMTNL1 SMTNL2 SMYD1 SNRPN SNTA1 SOD2 SPTB SRL STAC3 STATH STRIT1 SYNPO SYNPO2 SYPL2 TBX1 TCAP TIMP3 TMEM38A TMEM52 TMOD1 TNNC1 TNNC2 TNNI1 TNNI2 TNNT1 TNNT3 TOMM7 TPM1 TPM2 TPM3 TPT1 TRDN TRIM54 TTN TWF2 UGP2 UQCC5 UQCR10 UQCR11 UQCRB UQCRC1 UQCRFS1 UQCRQ VEGFB XIRP1 XIRP2 YBX1 YBX3 ZNF106

Column: ADVS-11-2400063-s005.xlsx-O1-Supplementary_Table_1_List_of_automatically_identified_marker_genes_per_cluster_in_the_spatial_transcriptomics_dataset_FindAllMarkers_p_0_05_log2FC_0
Genes (262): A2M ABCA3 ACE ACTB ADH1B ADIRF AEBP1 AGER ANGPTL7 ANXA5 AOC3 APLP2 APOC1 APOE APP AQP1 ARPC1B ARRB1 B2M BGN BST2 C1QA C1QB C1QC C1R C1S C2 C3 C4BPA CALR CAV1 CAV2 CAVIN1 CAVIN3 CCER2 CCL18 CCL21 CCND1 CCND3 CD151 CD52 CD63 CD68 CD74 CD81 CDH5 CES1 CFD CFH CILP CLDN18 CLDN5 CLU CNN3 COL14A1 COL1A1 COL1A2 COL3A1 COL4A2 COL6A1 COL6A2 COMP CRIP1 CRLF1 CSRP1 CST3 CTSB CTSD CTSH CTSL CTSS CYB5R3 CYBA CYBRD1 CYP4B1 DCN DMBT1 DPYSL2 EGFL7 EGLN2 ELOB EMP2 EMP3 ENG EPAS1 FABP4 FAU FBLN1 FBP1 FCER1G FCGRT FCN3 FLNA FMOD FN1 FTH1 FTL FXYD5 GAS6 GNAI2 GNLY GPC3 GPNMB GPRC5A GPX3 GPX4 GRINA GUK1 H1-10 HLA-A HLA-B HLA-C HLA-DMA HLA-DPA1 HLA-DPB1 HLA-DQA1 HLA-DQB1 HLA-DRA HLA-DRB1 HLA-E HLA-F HSPG2 ICAM1 IFI27 IFI30 IFI6 IFITM2 IFITM3 IGFBP4 IGFBP5 IGFBP6 IGFBP7 IL7R INF2 INMT ISLR ITGB1 ITM2B KRT19 LAMB2 LAMC3 LAPTM5 LBH LGALS1 LGALS3BP LPCAT1 LRP1 LTBP2 LTBP3 LTBP4 LUM LY6E LYZ MARCO MFAP4 MFGE8 MGAT1 MGP MIF MMP2 MRC1 MUC1 MVP MXRA8 MYL6 MYL9 MYO15B MYOC NAPSA NBL1 NENF NICOL1 NPC2 NUCB1 NUPR1 OAZ1 OLFML3 PAM PCOLCE PDGFRB PECAM1 PGC PIGR PLAC9 PLD3 PMP22 PRELP PSAP PTGDS RAMP2 RAMP3 RARRES2 RGCC RHOC RNASE1 RPL18 RPL36 RPS11 RPS9 RRAS S100A10 S100A4 S100A6 SCARB2 SCD SCGB3A1 SELENBP1 SELENOM SELENON SELENOP SEMA3B SERF2 SERPINA1 SERPING1 SFRP2 SFTA2 SFTPA1 SFTPA2 SFTPB SFTPC SFTPD SLC34A2 SLC39A8 SLC6A4 SLCO2A1 SLIT3 SOD3 SPARC SPARCL1 SPI1 SPOCK2 SPTBN1 SRGN STAB1 STOM SUSD2 TAGLN TAGLN2 TAMALIN TAPBP TFF3 TFRC TGFBR2 TGM2 THBS4 TIMP2 TIMP3 TMEM100 TMSB10 TMSB4X TNFSF13 TNXB TSC22D3 TSPAN13 TSPAN4 TXNIP TYMP TYROBP UBA7 VIM VIPR1 VWF

Column: ADVS-11-2400063-s005.xlsx-O2-Supplementary_Table_1_List_of_automatically_identified_marker_genes_per_cluster_in_the_spatial_transcriptomics_dataset_FindAllMarkers_p_0_05_log2FC_0
Genes (171): A2M ABCA3 ACTB ACTC1 ADIRF AEBP1 AGER AK1 ANXA5 APOC1 APOD APOE AQP1 ARPC1B ATP2A1 B2M BIN1 BRI3 C12orf57 C1QA C1QB C1QC C1R C1S C3 CAV1 CCDC80 CCL18 CD34 CD52 CD63 CD74 CD81 CD99 CFD CFH CILP CKM COL6A1 COL6A2 COX6A2 COX7A1 CST3 CTSB CTSD CTSH CTSS CXCL12 DCN DES DLK1 DPT EEF1A2 EGFL7 EMP3 ENO3 EPAS1 FABP4 FBLN1 FBP1 FCGRT FHL1 FLNA FLNC FMOD FN1 FOLR1 FTH1 FTL FXYD1 GSN HLA-A HLA-B HLA-C HLA-DPA1 HLA-DQA1 HLA-DQB1 HLA-DRA HLA-DRB1 HLA-E IFI30 IFI6 IFITM2 IFITM3 IGFBP4 IGFBP7 IL32 INMT ISLR LAPTM5 LGALS1 LPCAT1 LTBP4 LUM LY6E LYZ MARCO MB MFAP4 MGP MT-CO2 MT-CYB MT-ND2 MT-ND3 MT-ND4 MUSTN1 MYBPC2 MYH2 MYL1 MYL11 MYOC NAPSA NEB NPC2 NRAP OAZ1 OBSCN OLFML3 PAM PECAM1 PI16 PLAC9 PLD3 PRELP PSAP RAMP2 RETN RGCC RNASE1 RRAS S100A10 S100A13 S100A4 S100A6 SELENBP1 SELENOM SELENOW SERF2 SERPINA1 SERPINF1 SERPING1 SFTA2 SFTPA1 SFTPA2 SFTPB SFTPC SLC34A2 SLN SPARC SPTBN1 SYNPO TCAP THBS4 TIMP1 TIMP2 TIMP3 TMSB10 TMSB4X TNFSF13 TNNC2 TNNI2 TNNT3 TNXB TPM1 TPM2 TTN TYROBP UQCR11 VIM VIPR1 XIRP2
